Source: Rummagene, which extracts columns of genes from supplementary tables. Genes are given as human symbols even where the study used another organism, and not in the table's order.

Genes (32): TNFSF8, CCL25, CCL19, CCL5, IL4, IL5, SELP, CALCA, CCL20, IGFBP3, CCL3, IL17A, IL6, CD40, CCL27, IGFBP6, CXCL13, TIMP1, IL3, CCL17, IL13, CXCL16, CXCL9, VEGFA, KITLG, IL9, IGFBP5, IL2, TPO, IL10, CCL2, PF4
Column: v1.xml-Table_2-Unnamed_0

Paper: PMC5488284
